Source: Rummagene, which extracts columns of genes from supplementary tables. Genes are given as human symbols even where the study used another organism, and not in the table's order.

Genes (282): RORB, NLRC4, TMEM50B, ODF2, VPS53, BPGM, GRB10, KRAS, TREML1, POLG2, EFNA5, PTGIS, RNF38, FBXW4, RCBTB1, NCKAP5, WDR36, MTUS2, DPP10, ZNHIT3, GCSAML, IL3, LIN52, MELK, TBX15, ST6GALNAC3, WARS2, MSANTD1, SGPL1, ST8SIA6, CCSER2, ZNF529, TBL1XR1, LY75, CNNM3, KCNN3, PRKG2, RCE1, XYLT1, REEP5, LRIT1, B4GALT5, CSNK1A1, ST3GAL6, AJAP1, UBE2R2, NR2C2, DYNC1LI1, EPC2, INSIG2, ZNF691, CRYZL1, DDX5, ZNF567, RPS6KA2, DYM, USP6NL, CREB5, SPATS2, JADE2, LPP, NTRK2, DGKA, PDGFA, PTPDC1, RPL26, PLPP2, PRRX1, ALKBH6, APPBP2, SPTBN4, POLR2J, LRATD2, BNC2, MAGI2, ATAD1, TTC8, MTCL1, DKK2, VPS8, DIAPH1, RNF11, ZFPM1, ACOXL, BARX1, MITF, PPARGC1A, BBS12, NEURL3, SHROOM3, HOXA13, FAM193A, EBF2, DCBLD2, ITPRIPL1, PHF20, SARNP, MICU2, TRA2A, CYTIP, TAX1BP1, UBE2QL1, CXXC1, MEP1B, CSF2, ZNF782, KMT2E, SVIL, ACSL6, NCAM2, TNFAIP3, SOWAHB, FOXP4, GLIS3, FERMT1, TMED5, XPO1, DPYD, BCL11A, MSI2, GYG1, PSMC4, GRK3, RIC8B, RAB12, SLC13A5, SLC25A40, PAPSS2, CUX1, USP34, ANKRD54, REEP3, DTHD1, MBD1, EBF4, GHR, SLC13A1, CA4, CORO1C, PRKAR1B, FGFR2, EVX1, LPAR1, SAMTOR, TECRL, NFIB, PDS5A, ARID5B, SIM1, ESRP1, DNAJC28, ROBO2, ZC3H13, SORD, BPTF, HOOK3, VRTN, SMTNL2, MSTN, ARHGEF37, RNF138, MEIKIN, XRCC4, DROSHA, KCNRG, WDR75, FER1L5, SLC6A4, GALNTL6, ZNF469, SYT16, PDE7B, LDLRAD4, EFL1, KDM3B, GNE, JAZF1, EIF2B4, HHIP, DCBLD1, ATXN1L, SMURF1, UNC13B, GAA, GRID2, LPCAT3, RXFP2, FAM53C, VPS13B, CAMK2D, SCRN3, GSX1, FGF9, ITSN1, DAAM1, HEATR6, CNOT6L, AFG2A, TENM4, PRKRA, ADAR, CACNA2D3, VEGFA, ADAMTSL1, KNG1, RFX4, BMPR2, LAMC2, PGM2L1, CHRNB2, TTC39A, DGKG, CHP2, AATF, SPSB1, PTPRT, ZNF536, CNTNAP5, SLC2A12, IRAK3, MAVS, EP400, BTG2, KCNK13, SEC14L1, MRPS25, DNAH14, STC1, SYNDIG1L, ISM1, GPR155, CA7, SRPK2, MSANTD2, KLHL18, PDZRN3, TRMT44, TAS1R2, EDN3, CCDC91, GFRAL, FHAD1, BAZ2B, HOXA3, PMEPA1, HIBADH, CNTLN, LAMC1, UNC5D, FNTA, LARP4, CHRM3, CITED2, SLC2A1, ANK2, MMP24, PEAK1, RGR, CCDC18, PROCR, SLC27A4, FH, SOCS5, TMEM222, TRPC4AP, ME1, UBE2F, P2RX3, RAD18, FAM184B, MXI1, CCRL2, ITPKB, SSRP1, COL3A1, WDTC1, PTPRZ1, RGS10, PRR12, HTT, STUM, YIPF4
Column: 12864_2025_12281_MOESM1_ESM.xlsx-Table_S11-Unnamed_4

Genes (306): POLR2H, GRID1, MECOM, MLXIP, SLC26A7, MRAP2, KIF13B, SI, ARMC7, CYTIP, OTUD1, LEF1, KPNB1, NCOA7, KLHL1, EXOC6B, EGFL7, HADH, KLHL2, RICTOR, MITF, GAK, ROBO2, TMEM236, SH3TC2, ANKRD39, RRM1, BCL2L11, CBFA2T2, CACNA1C, GLIS3, DYSF, FAM178B, WDTC1, ADCK1, GLI2, TNFRSF11A, CATSPERB, ATP2A3, TC2N, EIF4E, STAB2, SH3PXD2B, SEMA4C, RNF24, SYTL1, ZZEF1, DHRS3, LRRC43, ADRA1D, RPUSD1, KCNAB1, SEMA5A, IL3, RPIA, IRX1, LIPC, NISCH, CROT, APCDD1, CREB5, COL22A1, BNC2, PTPRN2, ITGA9, ULK1, USP34, FHIT, MAVS, KCNC2, FECH, TPT1, MRPL58, CNTLN, TMEM181, AP2M1, PRKAR1B, SVOPL, HEY2, PTPN14, PIK3R3, CPB2, PITPNC1, ATAD2B, DDX5, PDZD2, EIF2B3, DOK6, MRTFA, ACSL6, KLF3, NCOR2, TIMM17A, COPG2, ATP5PD, SPAG16, CHST15, DUSP7, KBTBD6, RSF1, ZNF777, SPP1, ANK2, KTN1, BICDL1, WDR89, PPA2, NPEPPS, DR1, SCAPER, SLC13A5, TMEM222, TBKBP1, SOX10, TENM2, SLC26A1, AKR1D1, MACROD2, TENT4B, CPLX1, FNBP1L, DYNC2H1, NOL11, CMKLR1, ST8SIA6, ACOXL, TRIM24, GTF2E2, PDE4B, MCM8, SASH1, KIF26B, NCAM2, NAPG, NEIL1, KCNN2, ATG5, ATR, PHACTR1, ZNF746, POLG2, CXXC1, DHX15, NRIP1, TPK1, TM4SF4, PDGFA, AFG2A, CDK5RAP1, MCUR1, PIK3C2G, TACR1, GSR, HHIP, FLT1, RRAGD, ITPK1, ONECUT2, TTC8, MPDZ, KITLG, MMP17, RPL26, ARHGAP26, ADK, PLAU, PRDM2, NTRK2, CFAP100, TBX18, ARHGAP44, KHDRBS1, EFNA5, FAM20C, PPP2R5E, ME1, KLHL20, SGCZ, ZNF484, CR2, KDM4C, TSHR, PLEKHA1, EPC2, TET2, POC1A, TBL1XR1, PSMD13, SPSB4, FOXI3, TNFAIP3, LCORL, TMEM39B, RAB22A, KCNMA1, RNPEP, KDR, GPC6, PTPN3, SIM1, EML5, CCRL2, ARRDC3, IARS1, ALMS1, SGPL1, EP400, CCR5, IPO9, SMC5, N4BP2, BAZ2B, ANKRD23, EBF4, EFEMP1, TRIM68, FAF1, MAGI2, AGMO, POMGNT1, SMTNL2, ZC3H13, BRINP3, CENPP, MEP1B, RERE, CAMK2D, UCKL1, TECRL, NAV1, ARHGAP18, SLC25A35, RNF212, NFIB, ZCCHC24, COLEC12, MCTP1, EHF, ZBTB38, TNRC6B, TMPRSS3, MAP3K6, COL6A2, MYO3B, SLC34A3, GLIS1, MED13L, FGF9, RNF213, CDR2L, PAPPA2, CPED1, MFAP2, TBC1D31, ACTR2, BBS12, ST3GAL6, KCNK13, ELF3, APPBP2, CXCR4, KLF15, CLSTN2, PEAK1, ADGB, MELK, DCC, DGKG, RHOH, FMNL2, EIF3L, SLC38A4, NCKAP5, IFT81, ABL1, PIGG, FIG4, KRABD2, GMDS, ISM1, MSI2, P2RX7, BCL11A, TRPM3, MRPS6, CFAP299, EDN3, UBE2R2, COMMD4, MEST, B4GALNT2, SNTA1, PUS1, SGSM3, ABLIM3, CCN3, TUBD1, MEIKIN, NDC1, ASB13, MINPP1, LAMA2, MKLN1, FOXC1, RBBP8, ALDH1A2
Column: 12864_2025_12281_MOESM1_ESM.xlsx-Table_S13-Unnamed_4

Genes (359): PSMC4, PCDHB1, SUCLG2, DENR, MAD2L1BP, DNAJC1, ACAP1, PRKD1, ZMAT2, GRID2, USP22, SFT2D2, CRYL1, ERMP1, FLG, SCAMP5, AASDHPPT, JMJD1C, PIK3C3, TUBD1, LIMA1, SPRN, SPOCK1, GJA3, ESPNL, SKIC3, KNTC1, ZNF599, IGF2BP2, MEF2D, NT5E, SLC26A4, THADA, TP53, UNC13C, LIPJ, HIPK2, NUMB, ETV3L, SPP2, DAB2IP, CA4, CHN2, PRSS35, ROBO1, PPP2R3A, PRPF40A, KCTD8, RNF130, DHX8, RPTN, NFIB, DHX38, ZFAT, UVRAG, AFG1L, KCNK13, ZHX3, WDTC1, SLMAP, ARL6IP6, GLIS3, ATP6V1C1, HAO1, KIF5A, ZSCAN2, LPP, TGS1, RPS20, RTTN, CCDC127, RAD51B, KATNIP, KDM2B, MUC6, PAK4, ABHD16B, FRMD4B, SI, HTR6, GMEB2, GTF2E1, TAC4, SLC24A3, MEST, PDZD2, GPD1, ACP7, RABL3, VSTM2A, NCOR2, TMEM222, ST8SIA6, LYN, DNAH9, ADCK1, TSGA13, STUM, BCL11A, NCAM2, MTG1, IL18, TNFRSF13B, RORB, FGFRL1, TRPS1, IKZF2, THSD7B, DOCK1, PRKAR2A, RELCH, BEND6, THOC7, DNAJC13, CCR7, TDRD5, SPMAP2L, BCO2, NLRP12, ATM, CRISP1, PPARGC1B, PDE10A, KITLG, TXNL4B, CSN2, TEX2, LRRC28, CA13, TMEM68, SVOPL, PLCG1, CYLD, GALNT1, ATXN7, ST3GAL1, DOCK9, ATP8A1, LAMTOR3, PDE4DIP, KDR, RPUSD1, EIF4EBP3, TNFAIP3, HDGFL3, GAK, BPIFB4, PIGG, KDM3A, PLCB4, TSGA10, RELN, KHDRBS2, ALDH1A2, SMIM23, BABAM2, ZCCHC10, NPBWR2, PPP2R5E, FAM78B, WSB1, ZNF687, FNDC3A, ATP5MC1, MICOS10, SPPL2A, PDE6B, DMXL2, ACOXL, SBF2, IFT88, EML6, GOLGA4, ZNF385B, HAS2, TEX12, BNC1, TCHHL1, TMCO4, HLTF, WDR5B, LGALS4, TRPM6, MACROD2, ZBTB46, RNF213, SIN3A, NDC1, PTPN1, MCTP1, CDADC1, NPEPPS, SAMD10, SUMF1, RABGAP1L, SEC23A, YIPF4, GPR161, CRISP3, MTSS1, SCAP, AKR1D1, SHISA6, PPDPF, CSMD3, RNF24, TRIM24, MLNR, RERE, DST, PKD1L2, PID1, CD244, LRRC14B, PPBP, CRB1, ADGRD1, AP2A2, KBTBD3, ZCCHC7, WDR27, IGF2R, BBS12, AUTS2, RFX7, CRHR1, ATP9A, DAPP1, CHCHD6, CBLL1, KCNAB1, NELL1, PKP2, ATP1B2, ACTR6, ARSK, MOGAT2, TOP1, MAN2C1, GNAQ, SGCZ, ANKS6, GTF2I, ARID5B, SH3D19, DYNC1LI1, CUBN, RXFP2, ABCB1, CXCR4, VPS13B, HEPACAM2, ECE1, FNDC11, POT1, EXT1, ABCG2, CEP72, TMIGD1, TPPP, SWAP70, GPR22, CTDSPL2, BRPF3, ADD1, RNF182, ABLIM3, TAMM41, CA1, SENP2, RIPOR3, CAMTA1, FOSL2, TBX3, ZNF181, TIPRL, SYCN, FTO, GRM8, RERG, LMF1, ZSWIM2, CREB3L2, GRIA2, SETMAR, SLC13A1, ABCB9, DNMT3A, COLGALT2, UBE2D1, RAPGEF6, HES4, PRPF6, FAF1, SPAG16, QTMAN, MYH11, LMBR1, ITPKB, MAP3K10, SIRT2, LSM1, NEIL1, ZMYM4, SHROOM1, AGMO, PPIP5K2, EIF4G3, TMEM175, CLDN3, COPG2, RCAN1, PAQR5, SELENOV, GABRG2, TJP1, REV3L, RAMP3, DCAF6, TAF7, HBB, RORA, DYNC2H1, ZNF10, SLC35F1, BLTP3B, OSBPL1A, PPCDC, AFG2A, CYLC2, CACNA2D3, PROX1, PLPPR5, SLC35A4, ZNHIT3, TXN, FLT1, CERS5, TPD52L2, ASAP1, ZBTB4, GNPAT, NCCRP1, CEP135, MSLN, ELP6, UBQLN1, BNC2, USP32, GRIA4, MEX3B, CCNY, NEK10, GABRG3, PGK2, GCSAML, SMOX, TRIM67, PPA2
Column: 12864_2025_12281_MOESM1_ESM.xlsx-Table_S18-Unnamed_4

Genes (340): DARS1, TBX4, NECTIN1, COG5, SERPINB13, STARD9, GLT1D1, RNF25, MSI2, UBL3, TAC4, SCRG1, AIG1, CBLL1, JADE2, SULT1C2, LGALS12, HAND2, FCGBP, MYH9, PLAG1, LYRM1, IRF4, RBM6, BHLHE40, IDUA, SPSB1, HTRA1, PTPRF, OAF, CCDC13, MIIP, ACOXL, CEP295, CRADD, SLC7A11, BNC2, SMIM35, PP2D1, HPD, TXNDC8, IPPK, ALOX15, PEAK3, CCDC157, HAX1, DGCR6L, RCAN1, CEACAM20, NCOA3, STON2, UBE2D3, KDM2B, UBE2D1, SLC28A1, IRF1, HAUS2, FAM186A, DUSP22, PHIP, ARF3, CALU, TUBB2A, IKZF1, ALDH1A2, HRC, CTLA4, CD300LF, ATP8B4, ENTPD5, PPBP, SAP130, EDN3, PIGG, ST7L, TCF7, TBXT, RMI1, PCCA, TRIM71, RNF215, CYLD, TTBK1, LAD1, NCOR2, TARBP1, SEMA5A, TNFAIP3, GMEB2, IL5, HOXA2, COQ8B, SH3TC2, NPEPPS, TNNT2, KAT2B, STMN3, ABCB1, CHAF1B, PPM1J, PSMD2, PAK1, GPR55, HAS3, RPAP2, NTN1, LCORL, WNT10B, CACNB3, CRISP3, UVRAG, MON1A, KDM2A, TUBD1, HOXA1, ADAMTSL1, NR3C1, FOXP1, HIGD1A, TMEM61, ADGRG6, PIK3C2G, SLC28A3, TXN, TBC1D10A, PRP4K, SERPINB10, PIK3CG, CDK17, NFKB1, TTI1, IL33, FKBP11, SFRP1, HOXA3, CEACAM16, FRMD4B, PGK2, NAV1, RUNDC3B, FNDC11, GJA3, BICD2, KCNA7, ETV3L, MAN1A1, CDC42BPG, SLC25A33, OSBPL11, BNIP3L, SMG6, PDGFD, FGF10, ORC4, KCNE1, SETD1B, SERPINB7, RAD21, SLC26A3, SAP30, ZNF180, PDE6B, DMXL2, CAPN3, CERT1, SEMA3F, EPS15L1, KAT7, SEC22C, TAFA3, QTMAN, ARVCF, GCC2, ARHGEF11, PC, SOX2, UCK2, POLK, PIK3R5, EIF3H, CLDN14, COQ6, DSE, LRRC57, LAMC1, DGKQ, OXSR1, MST1R, PID1, GNAT1, NQO2, PEX2, UTP4, DIP2B, PRKCE, PRDX6, ZC3H3, TTC33, SKAP2, B4GALNT1, HACD2, SPATA3, GLDN, CBLIF, TMEM175, SVIL, EN1, ATXN7L1, ARHGAP15, RAD50, IMPDH1, TGFBR3, FAM120B, RNF19B, ATG7, MYCBP2, AFG2A, HBB, COMT, DLL1, GLIS1, MORC3, STK36, RPRD1B, LYZL4, PRPF18, PPDPF, TNS3, SLC2A13, LEMD3, ZSWIM6, SAR1B, SLC35E1, PLAAT3, RCL1, TSHR, LMLN, MICAL3, IL10RA, CTTNBP2, A2ML1, MSRB3, FRMD4A, CEP128, TNIP1, HIP1, LAMC2, SLC38A3, GARIN1B, CRISP1, RNF38, PAPPA2, SOCS2, FAM217A, ARFGEF3, AOPEP, PSMB1, GMDS, XYLB, ACVR2A, BCL2L11, POU2F3, UNC5D, TNFSF4, ZEB2, TBK1, SEC24A, SS18L2, ZNF217, SF3B1, GAK, RBM5, CRYL1, HMGCR, APOBEC3F, PAPPA, ZNF300, BCL3, SLC22A14, LARP4, WDFY3, FBXW7, SLPI, PPP2R5B, HNRNPK, ACOD1, C21orf140, TANGO6, SFSWAP, AHCYL1, BCAS3, CPT2, MYH10, SMIM23, TMPRSS4, ABLIM3, PDCD2, TBP, PLAAT5, CDH23, RNF213, KCNS2, GPX3, JARID2, VPS13D, PAX5, KATNAL1, IGSF23, MPRIP, PPP3CA, PIK3R1, MANBA, ACSL3, VIPR1, DMBT1, IRF2BP2, PDE8A, PLCE1, UGGT1, CSMD3, NAV3, PSMC4, FGF18, RNF34, PDE10A, GTF2A1, SNX13, SLC22A13, DICER1, MEIS2, HOXA13, NMNAT2, ORAI1, PPP2R2A, MYT1, CDH1, CDHR3, MED13L, DUS4L, HMGB1
Column: 12864_2025_12281_MOESM1_ESM.xlsx-Table_S20-Unnamed_4

Genes (634): TMCO1, MSRB3, KCNQ5, DHX15, TRIM33, RTN1, TRIM24, UBXN7, MAGI1, CXCL13, AQP9, GLRA3, DOCK1, TGM3, THBS1, PTMA, ELP6, TPT1, PCOLCE2, BMP2, UBAC2, RTN3, KCNE1, NUDT7, PRRX1, PTPRE, PPIL1, NCAM2, KCNMA1, CYP19A1, LYPLAL1, RAB7B, ADCK1, RAD51B, TRPS1, HSPD1, ING2, EFNA5, ARHGAP42, PPP1R9A, CCDC148, BCL2L11, UTP4, NLRC4, ZC3H13, MACC1, ELL2, CTDSP2, RIDA, LRRC4C, KCNQ1, PPP1R12B, CNTNAP2, SDK1, COL14A1, TMTC1, CCT8L2, SVOPL, EFNB2, RNFT1, GAS7, PHACTR3, ISM1, KDM4B, ZNF831, SLC22A13, POLR1C, KMT2C, KLF3, ESRRB, CACNA2D1, STK39, SLC67A2, RIMS2, FIGN, NLRP9, ENPP1, GLRX, PLCXD2, KCNIP4, DPP6, FANCC, BCL2, ADGRG6, GLCE, HMGN2, BCAS1, ADAMTS19, CMIP, ANKRD9, PLEKHA5, BICC1, NF1, RALGAPA2, ZNF512B, MEIS1, MYT1, CPED1, PADI1, RHOBTB3, ANK2, GAP43, MAX, UBE2D3, KRT80, SATB2, ADGB, ACER2, FSTL5, RABL6, UHRF1, PTHLH, KCNMB2, EBF3, USP38, ZFAT, CRPPA, SLC26A7, USP37, STX3, LMBR1, GABRG2, PACRG, NBEAL1, SEMA5A, HS1BP3, SMOC2, CERS5, SNX29, NCOR2, OXSR1, SDR42E1, GPR26, RTN4, SNCAIP, COL24A1, USH2A, SBF2, LRPPRC, CORO1C, BBS12, KCNT2, HSD17B2, DOP1B, PRTFDC1, MEGF11, GRM7, MSX2, RAB38, KARS1, DACT2, PPP3CA, EIF3H, SYNPO2, NTM, RYR2, VWA8, ARHGAP26, EDN3, ZNF500, PIP5K1B, CMC1, MKX, SRMS, COBLL1, ZFHX4, ZNF385D, TSPAN3, CDKAL1, CPXM2, TRMT44, TIAM2, MICOS10, MET, UTP23, KDR, RAB8A, GRM8, HMGB1, CRYBG2, FAM78B, KCNH8, SLC2A11, ODAD2, FAM171B, ERICH3, PEAK1, GNAQ, HSPA4, ATP2B4, PEX2, HUS1, EML6, DIS3L2, EPHA4, CDH1, PDE4B, RFTN2, BCAS3, TMEM229A, GRK5, GRM5, ATRNL1, PENK, MYCBP2, TPRG1, IGFBP5, BANK1, MOBP, ERG, MYD88, E2F7, FAM117B, KIFAP3, TNFRSF11B, HERC6, WFS1, CTNNA2, PAX7, GNA14, AHI1, AKAP7, XKR4, CCL1, F13A1, ARFRP1, EHF, CCBE1, DOCK9, CACNA1C, TRDN, CEP128, RNF38, ANTXR1, AOPEP, CYP1A1, SND1, TMEM65, MIF, SLC26A3, MROH2B, SZRD1, KCNB1, LGALS12, ATP8B4, PDGFD, ALG14, ASTN2, PAPSS2, ARHGAP25, IL6, KCNH2, TG, DYSF, ALG9, PLPPR5, CGRRF1, ENPP3, SFMBT2, KHDRBS1, ZMYND8, WDR27, TMEM163, NTRK2, SP3, NTS, SUMF1, GABRA1, DMRTB1, EN1, SLC24A2, SLC41A1, TBXT, LDB2, UBL3, JAK1, SESN3, CCDC54, WDR76, PDGFRA, CCDC93, DIAPH3, HDAC9, UBE2T, TNFSF15, BOD1, VPS26C, CAMK2D, KIF9, EMX2, ZCCHC24, SYNDIG1, NR3C2, LRCH1, MTCL1, PTPRN2, NR3C1, TSHR, PGM5, ZBTB46, PLAAT5, PRR16, GRIA1, NR4A2, DYRK1A, TNS3, FMNL2, ZNF280B, NFXL1, PID1, PTP4A2, PPP1R1C, RHBDD1, MAGI2, SGMS1, TNFRSF11A, SAMD4A, CYSLTR2, CDK14, GRID2, KATNAL1, CALR3, MECOM, ATP1A1, IMPDH1, TMTC4, NAV3, FGFR1, RCAN1, SLC9C1, ADAMTS17, GRB10, DDX18, CALU, EPHB2, OTOP2, SPATS2L, RSPO3, NUCLEOLIN, PLPPR4, TECR, SULF2, STAG1, STK10, GRPEL1, CAPN13, PLCE1, CNTN1, ATXN7, SOX11, KIF26B, SPAG17, GLIS1, MYL3, CCDC91, ZNF385B, BHLHE40, KITLG, DERL3, SKAP2, BCAS2, CHST15, PRICKLE1, GLIS3, CD83, EDN1, DNAH3, COQ10B, OLFML2B, UVRAG, ARHGAP21, SATB1, PRUNE2, NELL2, NSUN2, MB21D2, ARAP2, WDR11, ANTXR2, STXBP6, DNAJC5, USP12, SCARA3, SLC15A4, PTH1R, AP1M1, ARGLU1, PRKCE, CSN1S1, DGKG, RSPO2, ACKR3, BCAN, USP6NL, SLC25A37, CD14, SLC23A2, CHSY1, RRM2, PDGFC, CCN2, CBLL1, RAB11FIP2, PRKG1, KIF13B, SASH1, KCNA5, GPHN, ME1, NRIP1, PDZD2, PLCB4, PKP2, ABLIM2, NPL, FOXB1, ROS1, CCDC192, HCRTR2, ITGB8, ANXA11, ESRRG, LRSAM1, RNASEH2B, SOX21, TPK1, CRYZ, DEFB114, TMEM117, PIK3C2G, BRINP1, UBE2QL1, BPGM, ZNF596, KIF16B, ELL, DLGAP2, POSTN, SRGAP1, CLDN14, BEND7, EFCAB11, FLT4, GABRA6, NEDD4L, PLEKHA7, CALCB, SHOC1, PCCA, INSIG2, ARSJ, RPL12, ZDHHC14, UBQLN3, RGS3, BMPR2, CNTN5, BIRC7, CNTN4, MCU, SPATA9, PTPRO, PRKAG3, TERF2IP, SPRY2, MYH2, MEIS2, PADI3, KPNB1, KCTD12, RPS6KA1, PRKD1, DUXB, FGFR2, GLT1D1, MYH1, PAPPA2, DISC1, WSB1, BCKDHB, PDZRN4, GMDS, TM4SF19, P2RX7, DPYD, SMIM23, PTPRT, TOP2B, TTLL4, NOBOX, HLCS, CDK6, VWA5B1, PAK5, KCNC4, SYNCRIP, NOP58, PRRT4, GABRB3, CAVIN2, ITGA4, PARD3B, PCDH7, SIPA1L1, OPN1SW, BICD1, IRX5, CD300LB, PPARGC1A, SLC5A1, ARHGAP15, MAF, ACOXL, ZSWIM2, OPCML, NR2F2, LRRC53, CABIN1, SLITRK6, INSYN2A, TBK1, DICER1, NPEPPS, HMGCLL1, DCP1B, LRMDA, UCKL1, CUBN, ABO, THSD4, PPBP, TEAD1, NPS, ALDH1A2, ZBTB35, NWD1, ZGPAT, BBX, ZNF638, SYT14, SLC13A1, OLFM4, RAB35, LIMA1, NOX5, TJAP1, PEX5L, KCNK2, ANKLE1, KHDRBS3, EXOG, ROBO2, RUNX1T1, EGFR, NRROS, C6, COL22A1, TRIM6, STAB2, MTHFD2L, AFG2A, TCERG1L, SH3RF3, SCYL3, DCHS2, ITPRID1, SH3GL2, FGF18, PCMTD2, FRMD5, CSMD1, GALNTL6, GAREM1, WAPL, DHODH, TNPO3, KIF5C, TRPM8, CRB1, SAMD10, SLC8A1, TXNRD1, UTP20, SLC27A2, DEFB112, BNC2, CPZ, ITPRID2, KBTBD12, KCNK12, FEZF1, SEC24B, EVX1, TWIST2, RUFY1, CLMN, TEX48, CNOT10, CRNN, AGMO, CADM1, FBXW7, CARD11, VTA1, TRIM71, MARCO, ARHGAP24, ATP8A1, SERP2, PPP2R1A, PPP2R2B, SERTAD4, IKZF2, SEL1L, IKZF1, DPY30, PPHLN1, ENOX1, NYAP2, STMN3, HERPUD2, MSI1, HS6ST3, SYNE1, ITPR1, RBSN, FAM13A, DDX49, GFRAL, WIF1, DOP1A, WSCD2, SWAP70, BCL11A
Column: 12864_2025_12281_MOESM1_ESM.xlsx-Table_S22-Unnamed_4

Paper: PMC12636215 (part 2 of 2)
